Paper: PMC13601516
Source: Rummagene, which extracts columns of genes from supplementary tables. Genes are given as human symbols even where the study used another organism, and not in the table's order.

Column: 41419_2026_9036_MOESM15_ESM.docx-2-Gene
Genes (11): ALKBH5 CCND1 CDK4 FTO GAPDH METTL14 METTL3 WTAP YTHDF1 YTHDF2 YTHDF3
